Paper: PMC6497826
Gene lists read by software from the paper's tables and supplementary files (Rummagene). Names were converted to human gene symbols, whatever the organism studied; row order is not kept.

Column: cmar-11-2653.nxml--Genes
Caption: with those of PD-L1 in the TCGA GBM datasets (n=152, Spearman’s correlation r=0.51, P<0.05, **Table 1**)  Correlation between PD-L1 and GDFs in GBM (TCGA RNA-seq dataset, n=152)GDF15GDF1GDF2GDF3GDF5GDF6GDF7GDF8/MSTNGDF9GDF10GDF11
Genes (10): GDF7, GDF2, GDF3, GDF9, GDF10, GDF5, GDF15, GDF1, GDF11, GDF6
